Paper: PMC7470613
Source: Rummagene, which extracts columns of genes from supplementary tables. Genes are given as human symbols even where the study used another organism, and not in the table's order.

Column: 12935_2020_1502_MOESM1_ESM.xls-Supplementary_Table_2-gene
Caption: selected for further study. Spearman correlation analysis was performed on Tregs and DEmRNAs and **1**  Additional file 1: Supplementary Table 1. 172 genes with high correlation were screened (P <0.01, |R|> 0.15); Supplementary Table 2. 172 Tregs related genes were selected for univariate regression analysis and 38 genes with P < 0.05 were screened
Genes (170): ACOD1, ADAM12, ADAMTS12, AFF3, AGRN, ANOS1, APELA, APOE, AQP12A, AQP9, ASPHD1, ATF3, ATOH8, ATP6V0D2, B3GNT8, BARX2, BBOX1, BCAT1, BNIPL, C1orf115, C5orf46, CALML3, CAPN14, CBX7, CBY2, CCL18, CCL3, CCL3L1, CCL7, CD207, CD79A, CD80, CENPK, CHI3L1, CHST13, CKAP2, CLDN16, CLEC5A, CNFN, COL11A1, COL5A2, CPLX1, CPO, CSF2, CXCL8, CXCR2, CYP4B1, DACT2, DUOX1, DUOXA1, E2F7, EPHX3, ERP27, FAM3B, FAP, FAT2, FCGR1A, FCGR3A, FCHO1, FGFBP2, FGFR4, FOXD2, FOXE1, FOXN1, FOXS1, GABRD, GALNT15, GLTP, GNG7, GPM6B, GPR25, GPR84, GRIK2, H2BC17, HBB, HCAR2, HP, HPDL, HSPA6, IBSP, ICAM3, IFI6, IL1A, ILDR1, INSYN2B, IZUMO1R, KCNK7, KLF2, KLRB1, KRT14, LOX, LRFN4, LRRC15, LTF, LY6E, LYVE1, MAB21L4, MAD2L1, MCEMP1, MESP2, MMP1, MMP12, MMP13, MMP3, MMP7, MMP8, MPP1, MSR1, MUC15, MUCL1, NCCRP1, NEURL3, NKX2-3, NR4A3, OLR1, OR2I1, OSM, PBK, PGLYRP3, PGLYRP4, PI15, PIGR, PITX1, PKP1, PLA2G7, PLAU, PLPP4, PMP2, PPBP, PPP1R14D, PROC, PRR7, PRSS27, PTX3, RFX8, RGS2, RRAD, RTN4RL2, S100A12, S1PR5, SEC14L4, SEMA5B, SERPINF2, SLC11A1, SLC16A9, SLC35G1, SLC39A2, SLC52A1, SLC5A2, SPINK5, SPP1, STRIP2, SULF1, SUSD2, SYNGR1, TDRD6, TMEM26, TMEM79, TNFRSF13B, TNXB, TTC9, UBD, UCN2, UPK3A, VCAN, VGLL1, WNT2, XIRP1, ZNF331, ZSCAN18
